Paper: PMC3359330
Source: Rummagene, which extracts columns of genes from supplementary tables. Genes are given as human symbols even where the study used another organism, and not in the table's order.

Column: pone.0037932.pdf-6-Target
Genes (5): CD19, CD3E, CD4, CD68, CD8A
